Paper: PMC7304168
Gene lists read by software from the paper's tables and supplementary files (Rummagene). Names were converted to human gene symbols, whatever the organism studied; row order is not kept.

Column: 13046_2020_1606_MOESM1_ESM.doc-0-Primer_name
Caption: Mix (Roche, Germany). All primers used in our study were listed in Supplementary table **1**  Additional file 1. Supplementary table 1. The primers used in the study
Genes (8): ZNF395, SLC2A3, BNIP3L, PFKFB4, CCDC50, GAPDH, LAMP1, TP53I3
